Paper: PMC12143331
Gene lists read by software from the paper's tables and supplementary files (Rummagene). Names were converted to human gene symbols, whatever the organism studied; row order is not kept.

Column: mmc2.docx-2-Gene
Genes (14): MAPK1, PPARG, CCND1, CASP3, EGFR, MMP9, GAPDH, ERBB2, PTGS2, ESR1, STAT3, MTOR, IL6, MAPK3

Column: mmc2.docx-2-Gene_1
Genes (15): MMP2, PIK3CA, PGR, KDR, RHOA, NR3C1, AR, MAPK8, MET, KIT, ACE, REN, MAPK14, CXCL8, PTPRC
